Paper: PMC8313695
Gene lists read by software from the paper's tables and supplementary files (Rummagene). Names were converted to human gene symbols, whatever the organism studied; row order is not kept.

Column: 41419_2021_4028_MOESM1_ESM.docx-0-Gene
Caption: neutrophils, compared to that extracted from matched normal tissues, blood, and lymph nodes (Table **S1**)  Supplementary Table
Genes (94): ACTB, ADGRE5, ADGRG3, AIF1, ALOX5AP, ALPL, APOBEC3A, AQP9, ATG16L2, BASP1, BCL6, C5AR1, CCL4, CCL4L2, CCL5, CEBPB, CLEC4E, CSF3R, CST7, CTSW, CXCR1, CXCR2, CXCR4, CYP4F3, DUSP1, EFHD2, FCER1G, FCGR2A, FCGR3B, FFAR2, FGR, FPR1, FTH1, FTL, G0S2, GLIPR2, GNLY, GZMA, HCK, HMGB2, HSH2D, IFIT3, IFITM2, IL2RB, IRF1, ITGAX, JAML, KLRD1, KLRG1, LILRB3, LRG1, LRRC25, LST1, LYN, MBOAT2, MEFV, MMP25, MNDA, MX2, MXD1, MYO1F, NAMPT, NCF2, NKG7, P2RY13, PADI4, PDLIM7, PGLYRP1, PI3, RAB37, RGS2, RPS12, S100A11, S100A12, S100A8, S100A9, S100P, SAT1, SECTM1, SELL, SERPINA1, SLC11A1, SLC25A37, SOD2, SPI1, SRGN, STX3, TAGLN2, TBX21, TCN1, TNFAIP2, TREM1, TYROBP, VNN2

Column: 41419_2021_4028_MOESM1_ESM.docx-2-Gene
Caption: neutrophils, compared to that extracted from matched normal tissues, blood, and lymph nodes (Table **S1**)  Supplementary Table
Genes (6): ALKBH5, ENO1, FTO, METTL14, METTL3, WTAP
